Paper: PMC11243939
Gene lists read by software from the paper's tables and supplementary files (Rummagene). Names were converted to human gene symbols, whatever the organism studied; row order is not kept.

Column: plants-13-01798.nxml-Table_1-Location_Code_Year; plants-13-01798.nxml-Table_3-Location_Code; plants-13-01798.nxml-Table_4-Location_Code; plants-13-01798.nxml-Table_5-Location_Code; plants-13-01798.nxml-Table_7-Year
Genes (11): RIT1, RAF1, BRAF, LZTR1, PTPN11, SOS2, SOS1, KRAS, CD1D, NRAS, CD1A
